Paper: PMC9452828
Source: Rummagene, which extracts columns of genes from supplementary tables. Genes are given as human symbols even where the study used another organism, and not in the table's order.

Column: fnut-09-985991.nxml--Name
Caption: Figure 3B, and specific information on the 10 core target genes is listed in **Table 3**  Topological parameters of the top 10 core targetsJUNTP53MAPK3MAPK1MAPK14STAT3AKT1HSP90AA1FOSMYC
Genes (10): AKT1, FOS, HSP90AA1, JUN, MAPK1, MAPK14, MAPK3, MYC, STAT3, TP53
